Paper: PMC9396073
Gene lists read by software from the paper's tables and supplementary files (Rummagene). Names were converted to human gene symbols, whatever the organism studied; row order is not kept.

Column: mmc1.xlsx-ProteinGroups-Gene_names
Caption: Supplementary Table S1
Genes (1342): PSMC6 KIAA0319L FLNA VANGL1 IPO11 RADX RPL22 CFAP410 CTNNB1 UBE3C PSMB6 TSPAN3 MDH2 FAF1 SCRIB PDLIM1 ALCAM ADAMTS13 WBP2 TPP2 RUVBL2 RAB34 TRAFD1 HSPA6 ACLY AP2M1 HYOU1 MOXD1 IARS1 PKM MSN CAPNS1 TAGLN2 DNAJB4 VARS1 SH3GL3 AP1G1 RPS25 DSC1 GNAS SCAMP3 MAT1A SPTBN1 IQGAP1 GET3 FBLN1 BCAS2 DDX21 UBTD2 MINK1 PDE5A SMIM7 TUBG1 MVB12B HINT3 PSMD6 ALDOA SF3B6 FARSA PYGL MCM5 POLR1C SH3RF2 EFNB1 EEF1B2 VAMP7 CPSF7 IGSF3 VAMP3 SMC4 PRDX1 DDX20 OCLN KHDRBS1 RPS17 CNTFR UGDH U2SURP RCC2 CHMP6 PSMD7 TMEM33 GCN1 STAM2 ZDHHC5 MARCKSL1 RAD23B SHMT1 GPRC5C ATP1B1 SH3KBP1 CACNA2D1 RPL7 ARHGEF2 CPNE8 ALDH1A1 MACF1 GEMIN4 SDCBP2 SULT1E1 HSPB1 UBR4 RPL6 CHMP2B MXRA7 DSP MBD3 ATP2B1 PEG10 VPS37C RAB23 CEP55 G6PD PSMC2 PDIA3 EIF3M CD99L2 LSM4 F13A1 LPL GDI2 H3-7 ARMCX5 AQR BTN2A1 HEATR1 RPL23 ACTR3 CANX CD81 RUVBL1 UMPS GFUS BUB3 TWF1 RPL35A RPL12 CMTM6 TRIM23 DHX30 OTUB1 EML2 GEMIN5 NANS CPNE1 TNPO1 SMARCA5 UBAC1 YWHAG HDLBP IPO8 MLF2 SLC38A1 TUBA4A ARF5 RPS12 GRB10 EEF1G COL3A1 PCBP1 DRG2 CNP STXBP1 CASP6 EIF2S2 WDR48 TMEM222 TMEM219 QSOX1 DEK FLG2 UMAD1 SRSF3 HRNR SLC39A6 COPS3 VPS4B PGRMC1 AKR1B1 RPS19 KRT16 RAP1B RPS4X STAM TUBB4B KRT14 APOC3 RPL5 CAND1 LMAN2 TUBB NEDD4L CLIC4 KIRREL1 YES1 TSPAN14 EIF3D YBX3 TSPAN7 MSH2 EPHA2 RANBP1 SNX2 H4C1 PRSS23 RPS5 SF3B1 CKB CACNA2D2 ANXA11 FABP5 ENAH EHD4 SLC6A8 EPB41 RPL18 STX10 ACTR2 HMGCS1 PARVB MYO1B CSTA LTBP1 NCSTN TOLLIP SERINC1 CFL1 SRSF5 WDR26 HSP90AB1 AURKB TOM1L1 KATNAL2 CUEDC1 SLC20A1 MSH6 SRSF6 LAPTM4B COL26A1 YIPF5 STX2 PHB2 HNRNPK SAR1A PPAT DCTPP1 CD58 RAB9A SNRPD3 RAB13 DHX16 ATXN10 SAE1 NAA15 ADAM9 RBM8A INA NAPA VRK1 PI4KA ARCN1 DDX17 GOLGA7 EIF3A CSK SLC2A1 SRSF7 TRAPPC3 NUTF2 CD63 EEF1E1 RAP1A COL6A1 SLC39A14 ARHGEF39 PSMA4 FTSJ1 GSK3A RAB8A HRAS RPL13 SRP68 LDLR RPS18 SCAMP2 CSNK1A1 CLU PSMC4 PSMB5 GMPS EPB41L2 AFDN EEF2 CNDP2 PES1 GART VPS26A MYL6 SAP18 NOP2 YWHAH RPL29 SNF8 MARK2 GALK1 DIS3 CLUH NOLC1 PCMT1 RPL3 GLO1 RACGAP1 ATRIP NEFL COPZ1 ATP6V1A USP14 RP2 PRSS3 MAT2B HS6ST2 SPRYD7 EIF3F AIDA STX7 CHIA PRPF4 PIP5K1A KHSRP NRSN2 AURKA CALML5 NTPCR CSRP1 SLC6A15 RMP64 AFG2A APMAP NAMPT PTPN11 STMN2 SPIN1 PSMC5 ANXA6 IGF2BP3 IMP3 PAG1 MYH14 SRP9 LDHA HBB KRT6A ANXA5 NEFM SERBP1 TMED5 CAPN2 EIF4G1 NHERF1 LRP1 POLR2C FHL1 SNX9 NAT2 AKAP8 RPS3A RAB22A PWP2 PYCR3 POLR2B CCDC8 RAB1A PRPF19 CDK1 TBL3 PACSIN2 HAT1 PPP2R1A RPL28 RPS13 GSTP1 VCL SFPQ SEC31A STX12 PSMB3 SEMA4G GALNT2 ZC3HAV1 SNRNP40 TSPAN33 TPI1 PSMG1 SLC7A2 CDC73 SRP19 PLXNB2 ENO1 XAB2 CSDE1 KRT1 GPRC5B DDX1 BAG2 EZR LUC7L3 PPP1CA DNAJB6 TXN FSCN1 ITGA5 CYRIB ROCK1 PLEKHB2 GJC1 PREP DNAH8 PTPRS PLAA PTK2B AP3B1 BCAP31 RPL36 SORT1 AARS1 RPL24 NUP93 CLTC TUBB2B COPB2 KRT10 STRAP PRDX2 CAD C1QTNF3 SRGAP2 RPL21 RPL7A CCT3 RTRAF NME1 MAN1A1 P3H1 SORD RPS8 SIPA1 DNM1L SFN GNG7 HPX UBXN1 HGD PIN4 NOP58 NONO SMC2 PBLD BSG RTN4 MTOR CCAR2 ADAM10 CBR1 SRM MYH10 VPS37D YWHAE FBLL1 VTA1 S1PR2 PACC1 EXOSC3 PTGFRN GMPPA DNAJC7 DHX9 MITD1 NSF ADK TBC1D10B PEBP1 SLIT2 PSAT1 LARS1 IST1 STIP1 YWHAB TSG101 ACP1 RPS14 SLC3A2 SRI SFT2D2 RAB35 AHCY SLC44A1 DAG1 CRNKL1 MCM7 PSMD3 SLC39A10 TRIM32 RAB1B PFKP CLTA PZP SRSF2 YBX1 GCLM ELAVL1 RSU1 RPL4 KRT9 NCAPD2 SMOC1 DYNC1I2 GALNT1 DRG1 FOXN2 RBBP4 KRT2 PFKM CROCC MTA1 MCAM CAPN1 ALPL CCDC178 HSPH1 EDIL3 TKT CCT4 DNAAF5 HNRNPA0 PPIA TRMT61A CD9 UPF1 SLC19A1 GPR107 TRA2A PSMC1 VTI1A KRT6C THRAP3 MDN1 OXSR1 RAB8B F11R WDR1 SDK2 GNE CHMP3 RNPS1 TM9SF2 GABARAPL2 G3BP1 TMX1 RAB5B HNRNPDL MARCKS KRT17 PSMC3 ELP1 RCC1 SUSD5 NCKAP1 VPS36 HSPA4 SRRT CCT6A MIF APOB EIF4G2 TTYH2 DCTN1 EEF1D GNAI3 RAB7A OLA1 FARSB DNAJB5 COL1A1 CLDND1 MAP4K4 VTI1B XRCC3 TSPYL2 YIPF6 CCDC138 BAG5 UTP18 AIP CORO1A STX8 FASN PPP1CC NUP205 LMBRD1 SLC38A2 OGN RALB SPINT2 SNRPE ITM2B ARF6 TSPAN9 RRM1 NOL6 RFC4 HNRNPU CST3 ASNS MAT2A CMTM7 HNRNPAB PTPRF PFKL DIP2B JAM3 ERH RBM25 BROX SLC19A2 PSMD13 PSMD14 VCP NCAPH HSP90AA1 LCAT FERMT3 STX3 RAB21 HLA-B TRIP13 ARL3 SMARCD2 RAN NIBAN2 BAIAP2 SRRM2 VPS35 TUBB6 PABPC4 TARS1 XRCC6 FLOT2 ATP5F1A CSNK1E COPE DHFR RPL27 POLR2H ASL TRMT1L SLC1A3 PPID CCT8 PRPS2 PPIB RPL11 PAFAH1B1 SLAIN1 EIF3H TGFBI WARS1 PCSK1N RPLP1 ROBO1 TFRC RPS23 TSPAN6 SYNGR2 GIPC1 FN1 SCAMP4 FKBP1A SLC7A1 AP3S1 GAL TPM4 MFGE8 DHX15 LSR PPP6C NSFL1C PTGES3 GOLGA3 KIF23 FKBP3 KRT13 ADGRL2 MYH9 RPS16 PDPN SND1 SLC20A2 PDCD6IP HERC4 IGSF8 DNAH11 CLDN12 SLC16A10 PNN SLC38A3 SGTA HNRNPD TUBAL3 RAB4A AKAP9 HM13 RTL6 MRI1 GNAQ EIF4A2 GNG5 SKP1 CD47 RHOG NARS1 RHOB IQGAP2 PA2G4 IPO7 ADH5 TRA2B FBH1 GSTA3 PSEN2 EIF6 GDI1 DNAJA1 DNAJC5 UBA2 MRTO4 ACACA SDC2 DARS1 MAPRE2 FBL BLVRB CPSF1 CD99 NEO1 HINT1 RPS6 RNF40 NBEAL2 DOCK7 ZCCHC3 KRT5 CD2AP BOLA2 NRAS TPP1 RPA1 ATG9A IMPDH2 TBCA SERINC3 VPS25 CCT6B DDX6 SLC29A1 PLSCR1 TSLIG3A SCAMP1 RO60 ITGB1 FTH1 PHGDH NUDT21 DDAH1 NID1 S100A9 DDX5 PLD3 EIF4B CMTM3 CKAP2 GYS1 CHMP5 CDC42 SLC16A1 GEMIN6 HNRNPA3 CRISPLD1 MYBBP1A PRPF6 UFL1 ACAT2 KPNB1 RPL10A PCBP2 CLEC3B RPL31 RAVER1 EIF2S1 MTAP ILK PRPF40A RAE1 SRSF4 FERMT2 BCAM NUCLEOLIN ZNF326 ENKD1 MPZL1 FEN1 PPP2R2A PSMA3 CSE1L PSMB2 GMDS APOC1 GNG10 FKBP4 ULBP2 PFAS GOLM1 MYO1C RPS3 SPRTN RGN PSMD1 CAMKV GNG12 TIMP1 RPL19 PPP1R7 ARPC4 NMT1 PIP4K2C PSMD2 CTNND1 ATP6AP2 ARF4 DYNC1H1 PSMA6 CBS BYSL EIF3E NECTIN3 CLNS1A DIPK2A LRRC57 IGF2R CNOT1 PTBP1 NDFIP1 AP2B1 SLITRK5 GCA ANXA7 ELP3 DSG2 RPL35 CAB39 PCNA PPA1 SLC1A4 ENPP1 RPL27A PROCR PLSCR3 CAPZA1 ADRM1 YWHAZ STEAP3 RTN4RL2 GAR1 NCAPG RPS20 ARPC3 RNF126 RBM39 GFPT1 ULK3 RPS11 P4HB EIF3G IGLL5 LDHB PRPF8 CDKN2A GPX3 UXS1 FLVCR1 ITCH TNIK XPO1 ACIN1 UTP15 RPL34 GRB2 SNRNP200 GAPDHS SRRM1 RPS7 SRSF1 SURF4 PDCD6 PSMD12 NOTCH2 PPIH PSMA5 INHBE SVIP SYNGR1 PSMA1 CPNE3 MCM3 EIF4A1 CHMP4A STX4 RALA HNRNPA2B1 HGFAC ATP6V0D1 PRMT5 PODXL2 DNAJB1 MVB12A CYB5R3 SRSF10 STOM HPRT1 RACK1 ITGA2 PRKAR2A CAP1 PSMD4 SNRNP70 RANGAP1 XRCC5 NUCB1 SLC12A2 PDCD10 APOM RPSA AIMP1 CHMP4B HNRNPUL1 RARS1 PRKDC FAM120A SLC29A2 CHMP2A CACHD1 ELOC APRT PITPNB ANTXR1 NAP1L1 EIF3L EPRS1 PTPRA EIF4E PLK1 VPS37B EHD3 RPS15 PURA CDK9 TOMM34 CALR RPL18A DCXR MAPK3 UBA1 ARRDC1 HSPA8 IGF2BP1 CD276 PIP4K2A SIRPA MOV10 PEF1 GPM6A CDSN ITGA4 PSENEN VHL SAMHD1 SDCBP ATP1A1 TENM3 HSPA5 WDR6 GEMIN2 CTNNA1 SNAP29 ALDH9A1 HDAC2 CCT7 MYCBP ESD RAD50 ATP6AP1 SNU13 RHEB ATP6V0A1 AKR7A3 KHNYN CPNE2 GEMIN8 RER1 PXDN SNRPA1 CD109 SNRPF TXNL1 VAMP2 RBM14 BAIAP2L1 CDC6 DPYSL2 DEPP1 HSPD1 YKT6 TMED9 GOLIM4 HDGFL2 LHFPL2 CD46 PRRC1 SBDS PLTP PCOLCE2 VBP1 GPN1 VAT1 UCHL5 CORO1C FAS DSTN PRDX6 POLR3B CLIC1 RAB10 GLA DNAH5 UBE2M SRP14 PARP1 PACSIN3 NTMT1 CCDC50 ARL1 NSUN2 EVA1B SUB1 ACOT7 PGD KARS1 SPTAN1 RPLP2 SLC6A9 DCD M6PR RPL8 PSMD8 TARDBP RTCB MTA2 PSMB7 USO1 SULT1C2 TMEM230 QDPR PCDH7 F11 ATP6V1B2 SNRPD2 KRAS VPS29 HSP90B1 LANCL1 HLA-C SNRPB2 FIS1 SUPT16H GNAO1 SLC44A2 RIOK1 CXADR THBS1 CAPZB EIF3I EIF3B PAFAH1B3 B4GAT1 GPS1 PUM1 POSTN CTSD MYO1D TSLIG3B PSMA7 PRNP SRP72 RAB5C MCRS1 CDK4 ZNF598 LGALSL TMED2 SCARB1 RPL14 APOC2 NWD1 SERPINC1 PSMD11 SLC43A1 KDM1A TOM1 SF3B3 SNX5 RAP2B ABCE1 XPO7 MYADM NDRG1 RPS24 SNX27 CHMP1A ALDH1L1 MTPN RFC2 TUBB2A NACA KRT4 MEMO1 TFG COPB1 MRC2 APP GSN MAPK1IP1L NCAM1 CD151 CHMP1B STAMBP COPA CLINT1 USP5 KRT77 NRP1 TLN1 TTLL12 PGM1 PSMB4 RNPEP SHROOM3 PFN1 YARS1 DDX54 RPS15A RBP4 ITM2C LIMS1 SART3 ARG1 OGFR ZRANB2 TTYH3 TRIM28 HTRA1 STXBP3 RFC3 PFN2 IGF2BP2 WDR77 BCLAF1 XRN2 ATP1B3 YWHAQ SCYL2 PCSK5 EFNA5 CCT2 RBBP7 HBA1 RRAS2 SSRP1 EMILIN3 EIF4H C5orf15 DENR ATIC TNFRSF10B TRMT112 NUDC AHSA1 DYNC1LI1 RSL1D1 KIF21A CYP51A1 GNG4 ZMPSTE24 CD82 FYN SLC1A5 ITGA6 ADSL MCM6 PAICS IGF1R NOP56 RPN1 MTHFD1 PSMB1 AKR1A1 ERP44 GLIPR2 BPNT2 HNRNPL EIF4A3 IRS4 EHD1 CDK5 GAPDH SEC22B GNA13 CASP14 PIP4K2B APOE ARHGDIA BHMT RAB5A RDX LANCL2 KIF5B POLD1 CTPS1 RPS9 PGK1 PSMA2 UBA6 IER3IP1 TCP1 BANF1 AMOT VIM STUB1 PVR MCM2 ASS1 SYPL1 MATR3 IPO5 SLC7A5 HTATSF1 NECTIN2 CD320 HDAC1 VPS4A SLC30A1 GRWD1 SYNCRIP RPS2 TUBB4A DLG1 TAOK1 ERC1 CDC42BPA RAP2C SNX18 S100A1 PLS3 TMED10 ACTR1A MLF1 EXT1 SNRPD1 GNB1 COMP ABCF1 PPP1CB KRI1 EIF5 THOC3 OLFML3 CFL2 SKIC8 PPIL1 RPL17 PNP SNAP23 GANAB VPS28 HGS SUPT5H POLR2A DNM2 UBE2L3 CHST14 EFTUD2 DNAJA2 FRYL CYSTM1 B2M RAB14 MYO6 SRC RPL15 LMAN1 NPM1 JUP SMURF1 ACO1 CC2D1A CHERP RAP2A ATP6V1G1 GTF2F1 PLEK CARM1 SH3GL1 RPL23A SLC31A1 NRP2 RPL9 PTK7 EIF3K ALDH8A1 ERBIN CDC50A NCR3LG1 FNBP1 SMPDL3B TMEM9 KPNA2 AASDHPPT CCT5 SMN1 GJA1 DDX47 CLEC11A HNRNPM MCM4

Column: mmc1.xlsx-Peptides-Gene_names
Caption: Supplementary Table S1
Genes (1427): RPL19 FBH1 RPLP2 RBBP4 GCN1 EIF4E NOTCH2 CAND1 TRMT1L ACTR3 RPN1 GMPS WBP2 MCM7 NDRG1 SERPINF2 CCT8 ARF4 PSMB3 LCN1 EPHA2 RBP4 APOC1 LMAN1 P4HB SHROOM3 PPP1CB TTYH3 PSMA1 UPF1 CDC42 OLA1 PSMD12 PACSIN3 RNF40 SEC31A CHMP1A PSMA7 VHL LUC7L2 PPP1R7 SLC6A8 DHX9 TUBB2B ACO1 TUBB6 TIMP1 CROCC CTNNB1 EIF3E GOLM1 CCT7 ASNS YBX3 NRP2 CYP51A1 YKT6 APRT RPS26 AMOT RPS20 CSDE1 MFGE8 KRT4 KPNA1 RBM39 ABCF1 CRNKL1 XAB2 CRISPLD1 RGN HEATR1 TSLIG3A SDCBP SLC6A9 NAT2 PSMB4 CPNE2 PNP ILK PDLIM1 DNAH5 TMEM219 ADAM9 EIF4A1 NSF HSPA4 ALDH1A1 RAB2A MYH10 MAPRE2 PIP5K1A HNRNPU MLF1 STAM2 PSMC3 TM9SF2 HNRNPA3 CLTA MTHFD1 SNF8 RPSA ACSL4 RMP64 HNRNPA1 SF3B1 CD9 QSOX1 DRG1 SPIN1 AP2M1 FLG2 UBAC1 BOLA2 KATNAL2 ATP6AP2 CLU FHL1 ALCAM MLF2 RPL21 PRDX6 PCMT1 HSPA5 RPS10 PAFAH1B1 TOLLIP STX10 ERP44 MARCKSL1 MDH2 GNAI2 PIP4K2B XRN2 LDHA POLR2C SURF4 CAPNS1 HNRNPM PROCR PA2G4 C3 MXRA7 PRPF6 KRT5 NUCB1 YARS1 MSH2 CLIC4 AHSA1 NRSN2 DDX5 TMEM222 OTUB1 AHCY HNRNPAB VPS35 RCC1 PTGFRN PLSCR3 BCAS2 PRMT5 EIF6 TUBB PDPN ZCCHC3 CST3 SPRYD7 COPS3 PSMD3 PSMG1 GABARAPL2 TSPAN33 MAPK1IP1L COPA PTP4A2 SNRPD2 GRWD1 EIF3C KHNYN RP2 FTSJ1 ULBP2 TENM3 EFNA5 CTSD CYB5R3 LSM4 RBM8A TRA2B GLO1 U2SURP RAB4A TOM1L1 SCARB1 SRI SNAP23 NID1 FERMT2 HNRNPC RPL18 U2AF1 GOLGA7 S100A1 PPIA CLUH COMP NONO GNAQ DEPP1 AURKB CDK2 DARS1 GRB10 ANXA5 HGS IPO8 RPS3A PDCD6 SRP14 CPNE8 STMN2 STOM DNAJC7 PRPF8 AKR7A2 TRIM23 RBBP7 OCLN GPN1 UBE2M PFN1 DHX16 RAB1A PTPN11 VAT1 YIPF5 GSTA3 UBE2L3 GDI1 ARHGEF2 SLC6A15 BAIAP2 CUEDC1 FBL ZC3HAV1 IGF2BP1 CAPN2 FASN VIM F5 P3H1 ARF6 PBLD KHDRBS1 NOL6 TBL3 RALA ERBIN SORD LAPTM4B SCAMP3 RPS17 CLEC3B ANTXR1 PABPC4 APOB BLVRB COPB1 LYN SNRNP40 SLC16A10 EIF3G VANGL1 RPS2 ALDOA HDLBP EIF4A3 PLXNB2 HINT1 ELP1 LRP6 ATXN10 MAP4K4 PSMA6 UTP18 ADH5 PDCD10 PSMB5 RPS16 YTHDF2 SERPINF1 PCBP2 CDK1 CDK4 NCAM1 B4GAT1 CCAR2 DNAJA2 PFAS SLC38A3 YWHAZ VAMP2 EHD4 DNAAF5 ITCH NCR3LG1 SRM FNBP1 KRT10 SULT1E1 ARPC4 ABCE1 AKAP8 NRP1 PRRC1 ARMCX5 UBXN1 SLAIN1 RACK1 CPNE3 DNAH8 EIF4A2 PSMB2 KIF23 CD58 LRP1 MYBBP1A SYNGR2 PSMD7 VPS36 STUB1 TSPAN9 YWHAQ PPAT ARHGAP17 CMTM7 QDPR NUP205 G6PD SRP68 PCSK5 ENPP1 ACTR1A CALML5 APOA1 COL3A1 FTH1 ATRIP PDIA3 CLEC11A PSMA3 HLA-B ATP6V0A1 EIF4G1 RHEB CCT5 GART SERPINA7 GEMIN5 FERMT3 THRAP3 PSMC2 EIF1 POLD1 HPX EPB41 PSMD13 PLEKHB2 SPINT2 INHBE NBEAL2 TCP1 BSG GOLGA3 TRAFD1 CKAP2 CSRP1 SCAMP2 FBLL1 OLFML3 PSMD2 BAG5 COL26A1 HINT3 UBE2N SKIC8 RUVBL1 UFL1 H3-7 PTBP1 PSMB1 YWHAH KPNA2 PSMD8 RRAS2 MYO1C CHERP ALDH1L1 NIBAN2 RAB5C PRSS23 SPTBN1 OGN RSU1 DSP CALR ERH DYNC1LI1 XRCC5 SRSF2 CBS CD47 PLS3 RPL7 HTATSF1 MRI1 RPL12 PDE5A VRK1 MCM3 ATP2B1 RPS3 ASS1 DRG2 PFKFB3 MPZL1 DCD PACSIN2 EPRS1 RACGAP1 ADAMTS13 VPS25 GNG7 G3BP1 RPS24 SLC12A2 USP14 APOE VPS37D SHMT1 EEF1B2 RPS11 CSK GMDS IGF1R PIP4K2A GNB1 RAB5B UBR4 MTA2 RFC2 STXBP1 ANXA6 NOP58 DDX17 RPL17 RAP1A SH3KBP1 PCDH7 IGSF8 WDR77 UBA1 DPYSL2 STX12 TFRC GNG5 RBM25 MARK2 MEMO1 SDK2 CYFIP1 PHB2 EIF3A APOC3 UBA2 MAT2A CCDC138 FAF1 RAC1 ATP5F1A SUPT16H PSMA2 WDR48 SMOC1 SEMA4G TGFBI SRSF4 KRT77 ENKD1 KDM1A CORO1C PRMT1 AKR1A1 SRGAP2 CHMP5 PLK1 PSAT1 GOLIM4 MBD3 RAP2B SNX9 RPL34 ARG1 ATP1A1 MTA1 AKR7A3 RPL3 TKT STX7 HTRA1 VARS1 C1QTNF3 MACF1 PHGDH AP1G1 NMT1 SF3B3 TXNL1 RPL29 PPIB LHFPL2 SRSF7 CACNA2D1 ITIH2 PSMA5 SSRP1 SNRPD3 UGDH EEF2 GNA11 GFUS NEO1 S100A9 MYO6 GFPT1 PRKAR2A TOM1 MCM5 SLC20A1 GAL POLR2B CHIA GMPPA AIMP1 CPB2 MRTO4 RPL23A DNAJB6 SAE1 SLC2A1 CTPS1 MAN1A1 CDK5 PROS1 PRPF4 MVB12A CD2AP RAP2A PCBP1 MSH6 RNPS1 APMAP BHMT KRAS C5orf15 PPP6C PITPNB DEK ERC1 GAPDHS SVIP GNG12 SPTAN1 SERINC3 RPS5 CDK9 MAGED2 LSR NSUN2 FGB ZNF598 SCYL2 PARVB ZMPSTE24 PSMC5 TPP1 ANXA7 FARSA MCM2 MVB12B PEBP1 DDX20 NHERF1 FSCN1 TNFRSF10B PSMD14 STIP1 PLSCR1 PREP CAB39 SH3GL1 ACLY PSMC1 RANGAP1 RRM1 GLIPR2 APOM TSPAN6 DNAJB4 RFC3 TRIM32 CCT3 SKP1 NOLC1 RANBP1 VPS37B CDH2 DIS3 DYNC1I2 LUM DLG1 CD109 PZP ROBO1 SNRNP70 SMN1 RPL13 RAB8B M6PR DIPK2A BYSL STRAP FYN OGFR DCXR DDX1 ITGB1 DNM1L PPIH PTPRS ZRANB2 CYRIB EIF2S2 PUM1 AARS1 ATP1B3 SRP72 GNE TUBG1 LUC7L3 RIOK1 VPS4A PARP1 POLR2H CORO1A HSPA8 PFN2 AP3B1 EIF3H RPL5 RPS23 SUB1 CEP55 MAT2B CAD PGAM1 GNG10 GPX3 KARS1 RAVER1 PRNP GNAI3 TBCA TOMM34 IGF2R CDC73 UBA6 SRSF6 SART3 TNIK GDI2 IPO7 KRI1 GIPC1 GRB2 SLIT2 TARS1 RPS27 DNM2 SFPQ IPO11 DYNC1H1 CCT4 MYCBP RPL8 TXN RPS6 PSMD6 PSMB7 AASDHPPT KRT17 CD46 BPNT2 XRCC3 HPRT1 PPP1CA RAD50 FLNA HSP90AA1 MAPK3 VCP VTI1B SNX27 F11R PTPRF GSN SRRM2 RPL11 RAB22A CHMP4A MOV10 SRP19 LDLR PGK1 BANF1 SLC31A1 RAB1B FBLN1 DDX47 RPS13 SRP9 MYH9 SEC22B CCDC8 EIF2S1 TLN1 SMC4 NECTIN2 DSC1 RO60 GNG4 BCLAF1 PGM1 PVR IRS4 GPM6A RPLP0 KRT6C NEDD4L CDC42BPA BAIAP2L1 STAMBP IGSF3 CD82 PACC1 ATP6V1B2 ARCN1 SLC1A3 SLITRK5 LTF HNRNPL GNA13 CDC6 PAFAH1B3 RSL1D1 SCAMP1 VAMP3 MCM4 CNOT1 EEF1D CCT2 NUDC SLC25A5 FAM120A MSN FABP5 USP9X NAMPT ROCK1 IQGAP2 MCAM SUSD5 CNNM3 PLAA GANAB IMPDH2 PNN RPL35 AFP GPR107 RPS25 TMED5 ARL3 PRKACB PTK2B EIF3D EIF5A NANS EIF3F STAM PLEK BMP1 IGF2BP3 POLR1C TTYH2 GALNT1 HS6ST2 HLA-C ITIH1 LGALSL ITIH3 GAPDH EXT1 CSNK1E KPNB1 SNRPA1 ITGA4 BCAP31 ALDH9A1 CCDC178 LANCL1 ITM2B NCAPG RTCB CPNE1 CFL1 RPS18 CSTA MYH14 EFTUD2 ARRDC1 PCNA NUDT21 TSPAN3 VAMP7 PLTP CHMP1B RAD23B MINK1 RAB14 FKBP3 WDR26 ZNF326 NSFL1C SRSF3 KRT16 VCL HNRNPDL KRT9 TTLL12 PCSK1N VTN USP5 CMTM6 VTA1 IARS1 ALDH8A1 CAPN1 IMP3 ACIN1 SERINC1 DHX30 PPID RFC4 HAT1 ITM2C ITGA2 DCTN1 PPIL1 EIF3M HNRNPUL1 ELAVL1 RAB7A TMED9 PIP4K2C CHST14 SMPDL3B ENAH ALPL ACP1 RNF126 HLA-A PSEN2 TRMT112 RPS14 PFKL AP3S1 CARM1 ARHGEF39 FOXN2 LRRC57 DOCK7 RPS12 TMEM9 KIAA0319L RER1 C5 UXS1 RAN PXDN RPS19 CASP14 RPS7 HSP90AB1 RADX MAT1A TAOK1 NEFM ANXA2 CALML3 PKM NCAPD2 NAA15 RPL18A GSTP1 TAGLN2 CDC50A CBR1 KNG1 PYGL F11 YES1 CTBP1 CSE1L VPS28 KRT14 IGF2BP2 LMAN2 SRC RPL28 SNX18 ULK3 LCAT HSP90B1 NUTF2 SNRPE SLC43A1 RAB9A TRA2A TUBB4A H4C1 HM13 HSPH1 AP2B1 TMEM33 EDIL3 EVA1B BUB3 CSNK1A1 PDCD6IP PAICS SLC44A1 SLC30A1 AFG2A TUBB1 DHX15 GYS1 VBP1 RAB13 GPRC5B CP NRAS DNAJC5 SIPA1 CFL2 RPL24 VPS4B ADSL CTNND1 DHFR BTN2A1 A2M SH3GL3 WDR1 UBTD2 CPSF7 TNPO1 GATAD2A AKR1B1 RAB8A FARSB FN1 FKBP4 LANCL2 SMIM7 HNRNPD THBS1 SLC29A2 FAS MCRS1 CAMKV RTRAF RHOG RALB ARHGDIA PRSS3 SRSF5 NTMT1 LARS1 SDC2 ENO1 SLC7A5 ELP3 SLC3A2 CMTM3 SLC16A1 YWHAG STXBP3 USO1 SRRM1 MTAP RPL4 RAB34 PSMD4 CYSTM1 HSPB1 GCLM ATP1B1 DIP2B STX8 HRNR DENR RPL31 JUP SIRPA LDHB PODXL2 PPA1 HDAC2 HRAS CANX TSPAN7 TUBB4B TARDBP RPL15 RPS8 STEAP3 TMED10 MOXD1 SLC29A1 ITGA6 RPLP1 CCT6B RPL10 ACOT7 IER3IP1 AKAP9 SLC38A1 PSMC4 GJC1 IGLL5 NOP2 PPP2R2A PEF1 SNX2 AIP ITGA5 RAP1B GTF2F1 MATR3 TSLIG3B TPI1 TRMT61A MITD1 NOP56 YWHAB KIF21A ATIC GCA NWD1 POSTN KHSRP SCAMP4 SAMHD1 CCDC50 SAP18 SNRPD1 RTN4RL2 TUBAL3 SNRNP200 EIF4B TRIP13 SMARCD2 EIF4G2 INA TWF1 PRPF19 EEF1E1 DCTPP1 CC2D1A ACTR2 PTK7 FKBP1A TUBB2A PFKP GSK3A SLC44A2 SNRPB2 BROX EFNB1 UMPS EIF3B HGD CASP6 EPB41L2 GJA1 CD320 VPS37C KIF5B PCOLCE2 STX3 FLVCR1 TPP2 NCAPH CLIC1 ELOC DDX3X PTGES3 NUCLEOLIN SRSF1 ARL1 RCC2 MYL6 SLC1A5 EIF5 CNDP2 ARPC3 DDX21 PPP1CC STX4 SNU13 KRT6A RHOB RAB10 CLDND1 KIRREL1 CAP1 GLA NDFIP1 DNAH11 SLC39A6 GALNT2 SBDS PRDX2 GPRC5C CPSF1 PSENEN MYO1B HSPD1 ADK RTN4 ESD RPS15 EZR PWP2 BCAM HGFAC YWHAE EIF3L DNAJB5 LPL AURKA PSMB6 EXOSC3 GEMIN6 EIF4H COPZ1 EMILIN3 CHMP2A SDCBP2 EIF3K NAP1L1 AFM RAB11B RPL36 HDAC1 UMAD1 CHMP2B ASL RPS4X COPE LIMS1 SPRTN POLR3B PI4KA PPM1B GEMIN4 DNAJA1 NCSTN CHMP4B YBX1 TPM4 TUBA4A SLC39A10 RPL23 COPG1 DSG2 PABPC1 NAPA CAPZB SLC39A14 SGTA NME1 PGRMC1 RAB5A PLD3 SYNCRIP CACHD1 COL6A1 EHD3 EHD1 TFG PFKM AHSG TMX1 DDX6 MYADM PIN4 B2M KRT1 HMGCS1 RPS9 MARCKS IPO5 DAG1 UTP15 WARS1 ADAM10 S1PR2 ST13 ARF5 CHMP3 NARS1 RPL13A TSPAN14 SNRPF THOC3 SF3B6 SLC19A1 FEN1 SNAP29 PRKDC ATP6V1E1 SLC1A4 VPS29 CD151 SERPING1 SCRIB RAP2C LMBRD1 SMAD5 TRAPPC3 COL1A1 CXADR EEF1G PURA ACACA RPL9 PTPRA CLTC PRPS1 VTI1A SAR1A RPL22 KRT13 IST1 PRDX1 NEFL BAG2 RPS15A HNRNPH1 CDSN AFDN GALK1 CFAP410 NPM1 A1BG ACAT2 XPO1 APP SUPT5H XRCC6 MDN1 SH3RF2 FRYL SRSF10 RBM14 SYPL1 RPL14 CD99L2 NACA UCHL5 XPO7 PES1 AIDA CNTFR RAB21 CTNNA1 RPL27 SLC7A1 CD99 PSMD11 PYGB RPL27A ZDHHC5 GEMIN8 GET3 PRPS2 DNAJB1 ATP6V1A ATP6V0D1 SMARCA5 CD81 LTBP1 HNRNPA2B1 STX2 RDX F13A1 HBB SFN SORT1 SYNGR1 EIF3I PYCR3 ANXA11 CD63 RTL6 HDGFL2 DSTN PPP2R1A PSMC6 RPL10A SULT1C2 PSMA4 RAB23 DDX54 OXSR1 SND1 MIF CLDN12 PSMD1 SRRT NCKAP1 NTPCR SERPINC1 TBC1D10B SLC19A2 COPB2 SLC20A2 CKB RHOA SERBP1 SNX5 HNRNPA0 GNAS KRT2 UBE3C RPL35A ADGRL2 MTOR NPEPPS ADRM1 NUP93 WDR6 CD276 MTPN HYOU1 ATP6AP1 ITIH4 SLC38A2 VPS26A AQR JAM3 SLC7A2 PRPF40A RARS1 MYO1D RNPEP TSG101 CLNS1A RUVBL2 PAG1 GAR1 SFT2D2 CAPZA1 C9 FIS1 CHMP6 ATP6V1G1 RPA1 CCT6A TMED2 CLINT1 EML2 SMC2 FLOT2 PEG10 MCM6 NECTIN3 GEMIN2 RPL6 DDAH1 MRC2 CDKN2A SMURF1 HNRNPK APOC2 POLR2A IQGAP1 TMEM230 ATG9A CNP RAB35 TSPYL2 RPL7A CACNA2D2 GNAO1 TRIM28 RANBP2 RAE1 YIPF6 PGD HERC4 RAB6A GPS1 HBA1
